Paper: PMC12580825
Source: Rummagene, which extracts columns of genes from supplementary tables. Genes are given as human symbols even where the study used another organism, and not in the table's order.

Column: epi-25-0767.nxml-Table_3-Mesenteric_serum_cytokine; epi-25-0767.nxml-Table_4-Peripheral_serum_cytokine
Genes (8): IFNG, IL10, IL13, IL2, IL33, IL4, IL5, TNF
